Paper: PMC5351688
Gene lists read by software from the paper's tables and supplementary files (Rummagene). Names were converted to human gene symbols, whatever the organism studied; row order is not kept.

Column: oncotarget-08-7025.nxml--Unnamed_0
Caption: types of polyp lesions (p < 0.0005) compared to adjacent normal colon (NC) (Table **3**)  Expression of mucins and associated O-glycans in different colorectal polyp subtypes and corresponding adjacent normal colonMUC1Median (Min, Max)MUC4MUC17MUC2MUC5ACTn/STn-MUC1CA19-9
Genes (5): MUC1 MUC17 MUC2 MUC4 MUC5AC
